Paper: PMC13464303
Gene lists read by software from the paper's tables and supplementary files (Rummagene). Names were converted to human gene symbols, whatever the organism studied; row order is not kept.

Column: mmc1.pdf-2-Gene; mmc6.pdf-16-Gene
Genes (13): NGF, TNNI3, HCN4, DBH, SEMA3C, SCN5A, KCNA5, BDNF, RPL13, MYH7, TH, GAPDH, GDNF

Column: mmc3.xlsx-Data_normally_distrubuted-Unnamed_3
Genes (9): BDNF, SCN5A, TNNI3, SEMA3C, MYH7, GDNF, HCN4, NGF, TH
